Paper: PMC4627308
Source: Rummagene, which extracts columns of genes from supplementary tables. Genes are given as human symbols even where the study used another organism, and not in the table's order.

Column: oncotarget-06-17291-s002.xlsx-Sheet1-Unnamed_2
Caption: probes and noncoding genes this yielded a list of 271 unique protein encoding genes (**Supplementary Table 1**)
Genes (246): ABCC2 ABCC4 ABCD3 ABHD2 ABO ACTG1 ADAM12 ADAMTSL5 AFM AGAP4 AGMAT AGT AKR1C1 ALPL AMIGO2 ANKRD13A AP1M2 APCDD1L APOB AR ARID4B ARID5B ARL4A ASCL2 ATF3 ATP11B C17orf78 C1QTNF7 CABP2 CAPS2 CCK CCL2 CCND2 CCR2 CD207 CD69 CDCP2 CDK6 CEACAM3 CFAP74 CFTR CHMP1B CLBA1 CLDN6 CNN3 COL1A2 CSN3 CXCR4 CYP4Z1 DCT DFFB DNAH5 DNASE2B DNTT DPYS DRC11 DSCC1 DSEL DST DUSP6 DYNLRB2 EDDM3B EGR3 EIF4G2 ENTREP1 EPAS1 ERBB2 ETV5 EVA1C F2 F5 FABP5 FAIM FAR1 FASLG FBXO17 FBXW2 FEN1 FEZ1 FGF21 FLRT2 FOS FOXA1 FRMD6 GABBR2 GDF6 GLIPR1 GLYATL2 H2AC16 H2BC12 HABP2 HBG1 HCRTR2 HMCN1 HOXD1 HTR3D IFI16 IFNAR1 IGF2BP1 IGFBP3 IKZF1 IL26 IRF2BP2 IRF5 IRF6 ITGB3 JAKMIP3 JUN KCNMA1 KDM3A KIAA1217 KIT KLF15 KLHL1 KMT2A KRTDAP LARP7 LEP LGR5 LIN28B LMO2 LOXL2 MAF MAN1A1 MANEA MAP3K20 MAPK1IP1L MCTP2 MEX3C MIA MIEN1 MMAA MPP1 MRAP2 MSH2 MT1G MVB12A MX2 MYC MYD88 MYOF NDRG2 NMI NMRK2 NPTX1 NR3C1 NRP2 NT5E ORAI3 OSBPL3 PAM PBRM1 PCK2 PEG3 PHIP PITX3 PKIB PKP4 PLCB4 PLEK2 PLEKHB1 PLPP3 PMAIP1 PRG2 PRICKLE1 PRL PROS1 PRRX2 PSME3 PTGR2 PTPN7 PTPRC PTX3 PYCARD RAB38 RABEP1 RBP4 REPS2 RFTN1 RGS2 RIMS1 RLN2 RND3 ROPN1L RPRM RPS3A RPS8 RUVBL1 SAA4 SBNO1 SCAND3 SERPINA5 SFXN4 SGMS2 SLC22A3 SLC2A3 SLC38A2 SLC46A1 SLC9A2 SMC2 SMCHD1 SNTB1 SOCS5 SPACA5 SPAG9 SPANXD SPOCK1 SPTSSB SRC SRSF6 ST3GAL6 STX16 SYNC TAF8 TAFA2 TARP TAS2R46 TBL1XR1 TLK1 TM4SF4 TM9SF3 TMPRSS2 TPP1 TRIB3 TRPV1 TSHB TTC39B TUBB2B TXNIP UBE3A UGT2B10 USP44 UTY VEGFA WDR48 WFDC1 WWTR1 XK YTHDF3 ZBTB38 ZFP37 ZNF222 ZNF25 ZNF266 ZNF680 ZP3
